Paper: PMC7690721
Source: Rummagene, which extracts columns of genes from supplementary tables. Genes are given as human symbols even where the study used another organism, and not in the table's order.

Column: TRC2-6-e12095.nxml--Target
Caption: sample size, comparatively short follow‐up time, and underrepresentation of often the most relevant populations. **1**  Repurposing candidates in the Drug Repurposing for Effective Alzheimer's Medicines (DREAM) studyCYP46A1IronJAK3IL‐6TNFADA2CYP27A1ABCC4HDACCACNA1CPLAUDUSP1PANX1CYSLTR1NT5C3B
Genes (13): ABCC4, ADA2, CACNA1C, CYP27A1, CYP46A1, CYSLTR1, DUSP1, HDAC9, JAK3, NT5C3B, PANX1, PLAU, TNF
